Paper: PMC8716410
Gene lists read by software from the paper's tables and supplementary files (Rummagene). Names were converted to human gene symbols, whatever the organism studied; row order is not kept.

Column: fimmu-12-778329.nxml--Antibody
Caption: 40 months, 23 patients and long-term (OS > 40 months, 30 patients) survivors ( **Table 6**)  Expression of immune exhaustion markers in the validation cohort(≤40 months)BTLAEOMESFCRL4LAG3PD-1PD-L1SIGLEC6TRAF1T-betCD20/FCRL4EOMES/T-betPD-1/LAG3
Genes (11): BTLA, CD274, EOMES, FCRL4, IDO1, LAG3, PDCD1LG2, SIGLEC6, TBX21, TIGIT, TRAF1
